Paper: PMC6241851
Gene lists read by software from the paper's tables and supplementary files (Rummagene). Names were converted to human gene symbols, whatever the organism studied; row order is not kept.

Column: NIHMS78894-supplement-Supplementary_tables.xlsx-Supplementary_Table_1-Ensembl_gene_id
Caption: based on their direct or indirect role in the development of cardiovascular diseases (CVD) (**Supplementary Table 1**)
Genes (90): CNTN1, SELP, CTSZ, MMP2, MB, TREML2, SCGB3A2, KLK6, CDH5, IL1R1, GDF15, CCL2, CXCL16, PLAU, GRN, TNFRSF1A, COL1A1, TIMP4, NPPB, SERPINE1, IGFBP7, IGFBP1, PI3, IL18BP, PON3, ACP5, SPP1, BLMH, ALCAM, EGFR, SFTPD, ANPEP, PRTN3, CCL22, RARRES2, CASP3, F11R, PECAM1, CD93, CHIT1, IL17RA, TNFRSF1B, LGALS4, PLAT, HSPG2, SIRPA, ITGB2, CHI3L1, TNFSF13B, CPA1, CD163, MMP3, SPON1, LDLR, PGLYRP1, CSTB, TNFRSF11B, IL33R, CTSD, FABP4, ICAM2, TNFRSF10C, EPCAM, TNFRSF14, AZU1, MMP9, IGFBP2, TFRC, IL1R2, NOTCH3, IL2RA, AXL, LGALS3, IL6R, VWF, PDGFA, MPO, PLAUR, EPHB4, TFPI, TFF3, RETN, SELE, DLK1, MEPE, LTBR, CPB1, FAS, CCL24, PCSK9

Column: NIHMS78894-supplement-Supplementary_tables.xlsx-Supplementary_Table_1-gene_name
Caption: based on their direct or indirect role in the development of cardiovascular diseases (CVD) (**Supplementary Table 1**)
Genes (92): CD93, IL6R, SELP, MMP9, IL18BP, EPHB4, SPON1, GRN, LTBR, BLMH, RARRES2, CCL15, MMP2, F11R, IL33R, SIRPA, CCL2, PLAU, TREML2, PLAT, MMP3, ICAM2, SCGB3A2, TNFSF13B, CCL24, IGFBP1, PCSK9, NOTCH3, PECAM1, ITGB2, CPA1, FAS, CNTN1, GDF15, CASP3, TNFRSF14, PGLYRP1, MEPE, ALCAM, SERPINE1, IL17RA, ANPEP, IL1R1, TIMP4, LGALS3, CCL22, CHI3L1, CD163, CTSZ, COL1A1, DLK1, TNFRSF1B, IL1R2, SELE, CSTB, EGFR, EPCAM, CTSD, TNFRSF11B, IGFBP7, PRTN3, HSPG2, PON3, CXCL16, LDLR, TNFRSF1A, MB, MPO, SFTPD, TFPI, TFF3, CPB1, AXL, IL2RA, IGFBP2, PI3, CHIT1, RETN, FABP4, LGALS4, PDGFA, CCL16, ACP5, AZU1, SPP1, TNFRSF10C, TFRC, PLAUR, VWF, CDH5, NPPB, KLK6

Column: NIHMS78894-supplement-Supplementary_tables.xlsx-Supplementary_Table_1-protein_name
Caption: based on their direct or indirect role in the development of cardiovascular diseases (CVD) (**Supplementary Table 1**)
Genes (73): CTSD, AXL, ALCAM, CCL15, SCGB3A2, PLAUR, KLK6, AZU1, MEPE, TNFSF13B, MMP2, PON3, PGLYRP1, TREML2, PCSK9, SPP1, TNFRSF1B, COL1A1, CXCL16, CTSZ, TIMP4, HSPG2, DLK1, TNFRSF1A, CHI3L1, CPB1, ITGB2, IGFBP1, SELP, TFF3, CHIT1, GDF15, RARRES2, MMP3, CD93, SPON1, CNTN1, ICAM2, GRN, PRTN3, IL1R1, EGFR, CCL2, FABP4, IL1R2, MPO, MB, CCL22, FAS, IGFBP7, CPA1, SFTPD, IL6R, TNFRSF14, TNFRSF10C, TRRAP, IL17RA, ANPEP, PI3, SELE, CDH5, CCL24, CSTB, RETN, MMP9, CASP3, LTBR, TNFRSF11B, TFPI, CD163, PECAM1, EPHB4, CCL16

Column: NIHMS78894-supplement-Supplementary_tables.xlsx-Supplementary_Table_2-Unnamed_4
Caption: based on their direct or indirect role in the development of cardiovascular diseases (CVD) (**Supplementary Table 1**)
Genes (64): CDH5, MPO, CHI3L1, TFRC, IGFBP7, TNFRSF10C, TIMP4, CNTN1, CPA1, CTSD, SERPINE1, EGFR, RETN, CHIT1, ALCAM, SIRPA, FAS, RARRES2, DLK1, SCGB3A2, AZU1, TNFRSF1B, CPB1, SELP, LGALS4, IL17RA, CD163, TNFSF13B, AXL, IL33R, NPPB, KLK6, EPHB4, PLAUR, CSTB, CCL24, IL1R2, IL6R, SPON1, CXCL16, LGALS3, IL1R1, PON3, MMP3, SFTPD, TNFRSF14, FABP4, GRN, SPP1, GDF15, HSPG2, PGLYRP1, LTBR, IL2RA, TREML2, PI3, TFPI, PRTN3, BLMH, PCSK9, ANPEP, SELE, TNFRSF11B, ACP5

Column: NIHMS78894-supplement-Supplementary_tables.xlsx-Supplementary_Table_2-Unnamed_5
Caption: based on their direct or indirect role in the development of cardiovascular diseases (CVD) (**Supplementary Table 1**)
Genes (66): PI3, ACP5, HSPG2, TNFRSF14, NPPB, TREML2, IL6R, CDH5, TNFRSF11B, TNFRSF10C, TIMP4, SERPINE1, PON3, PGLYRP1, MPO, EGFR, CTSD, ANPEP, RETN, CPB1, CHI3L1, IL1R2, IGFBP7, LGALS3, CPA1, IL1R1, CCL15, TFPI, ALCAM, GDF15, EPHB4, SCGB3A2, IL2RA, TFRC, CD163, SPON1, LTBR, PLAUR, PRTN3, TNFRSF1B, AXL, CXCL16, LGALS4, SFTPD, TNFSF13B, FAS, DLK1, IL17RA, SELP, CHIT1, KLK6, AZU1, IL33R, GRN, CCL24, CNTN1, PCSK9, SIRPA, SELE, CCL16, RARRES2, BLMH, SPP1, FABP4, CSTB, MMP3

Column: NIHMS78894-supplement-Supplementary_tables.xlsx-Supplementary_Table_2-Unnamed_6
Caption: based on their direct or indirect role in the development of cardiovascular diseases (CVD) (**Supplementary Table 1**)
Genes (57): TNFSF13B, CDH5, LTBR, CPA1, CTSD, TFPI, SPP1, IL1R1, KLK6, ALCAM, PCSK9, PON3, PRTN3, TREML2, TNFRSF14, PLAUR, IL6R, CHIT1, AZU1, GDF15, CHI3L1, TNFRSF1B, EGFR, SFTPD, EPHB4, CCL16, SELE, MPO, ANPEP, RETN, CCL15, SELP, DLK1, IL1R2, MMP3, FABP4, CD163, RARRES2, GRN, TNFRSF10C, FAS, SCGB3A2, CXCL16, PI3, PGLYRP1, CCL24, CNTN1, HSPG2, CPB1, TNFRSF11B, SPON1, IGFBP7, TIMP4, AXL, CSTB, TRRAP, IL17RA

Column: NIHMS78894-supplement-Supplementary_tables.xlsx-Supplementary_Table_2-pSNP_genomic_location
Caption: based on their direct or indirect role in the development of cardiovascular diseases (CVD) (**Supplementary Table 1**)
Genes (58): PGLYRP1, CADM4, IL2RA, ACP5, IL17RA, AXL, TFRC, IL1R2, GRN, IL33R, PCSK9, SYN2, FAS, TFPI, CHI3L1, CDH5, BLMH, C5orf46, FIRRM, EGFR, CALCRL, CPB1, PON1, POR, ANPEP, F5, SFTPD, MMP8, TREML2, CCL16, IGFBP7, CNTN1, MMP3, ADA2, CPA4, EPO, ACTA2, SERPINE1, CCL15, ADORA1, SIRPA, PRTN3, ALCAM, IL1R1, TNFRSF1B, LTBR, SPON1, CHIT1, IL6R, SELP, PLAUR, COLEC10, LDLRAD2, AZU1, MYBPH, LGALS3, ZFAND1, CTSD

Column: NIHMS78894-supplement-Supplementary_tables.xlsx-Supplementary_Table_3-Unnamed_6
Caption: based on their direct or indirect role in the development of cardiovascular diseases (CVD) (**Supplementary Table 1**)
Genes (35): PLAUR, LTBR, TREML2, EPHB4, PCSK9, MMP2, VWF, GDF15, SFTPD, SPP1, CNTN1, LGALS4, NPPB, TFPI, EPCAM, CCL2, CXCL16, ICAM2, GRN, IL2RA, IL33R, IL1R1, SELE, MEPE, TNFSF13B, SELP, TNFRSF10C, CSTB, CD163, CDH5, CTSZ, TFRC, LGALS3, SPON1, TNFRSF11B

Column: NIHMS78894-supplement-Supplementary_tables.xlsx-Supplementary_Table_3-Unnamed_7
Caption: based on their direct or indirect role in the development of cardiovascular diseases (CVD) (**Supplementary Table 1**)
Genes (36): PCSK9, TNFRSF10C, SFTPD, TNFSF13B, CNTN1, TFRC, CSTB, TFPI, IL33R, LTBR, MMP2, CXCL16, EPHB4, CDH5, LGALS4, CCL2, CD163, EPCAM, TNFRSF11B, LGALS3, IL2RA, TREML2, IL1R1, MEPE, GDF15, ICAM2, NPPB, SPON1, CCL15, SELP, SPP1, PLAUR, SELE, VWF, GRN, CTSZ

Column: NIHMS78894-supplement-Supplementary_tables.xlsx-Supplementary_Table_3-Unnamed_8
Caption: based on their direct or indirect role in the development of cardiovascular diseases (CVD) (**Supplementary Table 1**)
Genes (28): CDH5, IL1R1, ICAM2, SELE, CSTB, SPP1, CXCL16, CNTN1, GDF15, MMP2, TNFRSF10C, EPHB4, MEPE, SPON1, PCSK9, TREML2, TNFSF13B, LTBR, PLAUR, SELP, TFPI, TNFRSF11B, CTSZ, CCL2, GRN, CD163, SFTPD, CCL15

Column: NIHMS78894-supplement-Supplementary_tables.xlsx-Supplementary_Table_4-Ensembl_gene_id
Caption: based on their direct or indirect role in the development of cardiovascular diseases (CVD) (**Supplementary Table 1**)
Genes (14): ICAM2, GDF15, TNFRSF10C, VWF, LGALS4, PECAM1, TFPI, LDLR, PLAUR, SELP, SELE, GRN, FAS, IL6R

Column: NIHMS78894-supplement-Supplementary_tables.xlsx-Supplementary_Table_4-Protein_name
Caption: based on their direct or indirect role in the development of cardiovascular diseases (CVD) (**Supplementary Table 1**)
Genes (11): SELE, SELP, PECAM1, GDF15, GRN, TNFRSF10C, IL6R, PLAUR, TFPI, FAS, ICAM2

Column: NIHMS78894-supplement-Supplementary_tables.xlsx-Supplementary_Table_5-Ensembl_gene_id
Caption: based on their direct or indirect role in the development of cardiovascular diseases (CVD) (**Supplementary Table 1**)
Genes (50): NPPB, MMP9, RARRES2, CCL22, ALCAM, TREML2, SELP, PRTN3, CTSD, PI3, PLAUR, SPON1, TIMP4, TNFRSF10C, CHI3L1, DLK1, CTSZ, LGALS3, CDH5, CASP3, GRN, PLAU, SIRPA, IL33R, IL2RA, KLK6, IL6R, TNFRSF1B, PECAM1, IL17RA, ICAM2, SFTPD, SELE, CHIT1, FAS, CSTB, VWF, IGFBP7, PGLYRP1, CXCL16, GDF15, ACP5, RETN, TNFRSF11B, TFF3, CCL24, IL1R2, CPB1, MMP3, MPO

Column: NIHMS78894-supplement-Supplementary_tables.xlsx-Supplementary_Table_5-Gene_name
Caption: based on their direct or indirect role in the development of cardiovascular diseases (CVD) (**Supplementary Table 1**)
Genes (52): PGLYRP1, PRTN3, SELE, KLK6, IL33R, CTSZ, PI3, CXCL16, IL17RA, LGALS3, MPO, CCL15, CPB1, RARRES2, DLK1, TNFRSF11B, FAS, TFF3, RETN, CCL16, MMP9, GDF15, PECAM1, CHIT1, TREML2, IGFBP7, ALCAM, IL2RA, CASP3, IL6R, ACP5, GRN, PLAU, CSTB, SPON1, VWF, CCL24, CDH5, SIRPA, CTSD, CCL22, TNFRSF10C, SELP, CHI3L1, TNFRSF1B, NPPB, MMP3, SFTPD, ICAM2, PLAUR, TIMP4, IL1R2

Column: NIHMS78894-supplement-Supplementary_tables.xlsx-Supplementary_Table_6-GeneId
Caption: based on their direct or indirect role in the development of cardiovascular diseases (CVD) (**Supplementary Table 1**)
Genes (25): DLK1, IL1R2, SIRPA, RETN, PGLYRP1, CD93, IL17RA, IL18BP, PLAUR, CHIT1, TNFRSF10C, CHI3L1, EGFR, SELP, TFRC, CSTB, IL33R, BLMH, IL2RA, MPO, PRTN3, RARRES2, NPPB, AZU1, TNFSF13B

Column: NIHMS78894-supplement-Supplementary_tables.xlsx-Supplementary_Table_6-Protein
Caption: based on their direct or indirect role in the development of cardiovascular diseases (CVD) (**Supplementary Table 1**)
Genes (19): CHI3L1, EGFR, DLK1, CHIT1, IL1R2, IL17RA, PLAUR, PRTN3, CSTB, TNFRSF10C, TNFSF13B, RARRES2, SELP, RETN, AZU1, MPO, PGLYRP1, CD93, CCL15

Column: NIHMS78894-supplement-Supplementary_tables.xlsx-Supplementary_Table_9-Protein; NIHMS78894-supplement-Supplementary_tables.xlsx-Supplementary_Table_13-Unnamed_0
Caption: based on their direct or indirect role in the development of cardiovascular diseases (CVD) (**Supplementary Table 1**)
Genes (16): GRN, RARRES2, TFF3, IL6R, EGFR, CNTN1, PON3, ANPEP, ALCAM, CDH5, MMP2, SELE, FABP4, TNFSF13B, PECAM1, CTSZ

Column: NIHMS78894-supplement-Supplementary_tables.xlsx-Supplementary_Table_10-Protein; NIHMS78894-supplement-Supplementary_tables.xlsx-Supplementary_Table_12-Unnamed_0
Caption: based on their direct or indirect role in the development of cardiovascular diseases (CVD) (**Supplementary Table 1**)
Genes (20): CCL16, IGFBP7, MEPE, MB, MPO, CXCL16, COL1A1, CHI3L1, IGFBP1, TNFRSF1B, RARRES2, TFPI, SFTPD, TRRAP, KLK6, PON3, DLK1, CNTN1, TREML2, SCGB3A2

Column: NIHMS78894-supplement-Supplementary_tables.xlsx-Supplementary_Table_14-Protein
Caption: based on their direct or indirect role in the development of cardiovascular diseases (CVD) (**Supplementary Table 1**)
Genes (67): IGFBP7, COL1A1, TNFRSF10C, CCL16, GRN, FABP4, IL1R1, PECAM1, AZU1, ICAM2, IL17RA, RARRES2, TREML2, RETN, MMP2, PRTN3, CTSZ, EPHB4, TNFRSF1B, MMP3, CDH5, DLK1, PON3, PCSK9, TNFRSF14, SPP1, IL6R, MB, CCL24, FAS, IGFBP1, HSPG2, GDF15, CSTB, CPA1, SELP, SFTPD, CCL2, CNTN1, SPON1, CCL15, PGLYRP1, CHI3L1, SCGB3A2, TFF3, TIMP4, MEPE, ANPEP, TFPI, EGFR, LTBR, PLAUR, MPO, CHIT1, TNFRSF11B, KLK6, CTSD, CD163, CXCL16, TRRAP, SELE, ALCAM, AXL, CPB1, IL1R2, TNFSF13B, PI3

Column: NIHMS78894-supplement-Supplementary_tables.xlsx-Supplementary_Table_15-Protein
Caption: based on their direct or indirect role in the development of cardiovascular diseases (CVD) (**Supplementary Table 1**)
Genes (7): SFTPD, PON3, CNTN1, CHI3L1, TREML2, IL6R, CTSZ

Column: NIHMS78894-supplement-Supplementary_tables.xlsx-Supplementary_Table_16-Gene_id
Caption: based on their direct or indirect role in the development of cardiovascular diseases (CVD) (**Supplementary Table 1**)
Genes (67): CTSD, PI3, CTSZ, ICAM2, TREML2, CCL22, IGFBP1, SPP1, TNFRSF1B, CD163, IL1R1, IGFBP2, TNFRSF14, FAS, TFRC, TNFRSF1A, MMP3, LGALS4, LGALS3, CNTN1, SERPINE1, IL2RA, AXL, TFF3, CD93, CPA1, FABP4, PON3, CSTB, MB, SELE, MMP2, COL1A1, NOTCH3, RARRES2, SELP, CHIT1, PGLYRP1, HSPG2, KLK6, EGFR, PLAT, ACP5, PECAM1, MMP9, PLAU, EPHB4, CHI3L1, RETN, SCGB3A2, PCSK9, PLAUR, MEPE, EPCAM, ITGB2, TIMP4, IL18BP, LDLR, TFPI, IGFBP7, NPPB, CPB1, DLK1, PRTN3, GDF15, SPON1, ANPEP

Column: NIHMS78894-supplement-Supplementary_tables.xlsx-Supplementary_Table_16-Protein_Name
Caption: based on their direct or indirect role in the development of cardiovascular diseases (CVD) (**Supplementary Table 1**)
Genes (56): IGFBP1, TFPI, CTSD, EPHB4, CTSZ, TFF3, IL1R1, CPB1, KLK6, CSTB, FABP4, PECAM1, CHI3L1, ICAM2, PGLYRP1, PI3, CPA1, TREML2, ITGB2, SPP1, IGFBP7, FAS, TIMP4, TRRAP, PCSK9, CCL15, SELE, MB, AXL, TNFRSF1B, CNTN1, RETN, EGFR, TNFRSF14, MMP2, TNFRSF1A, DLK1, RARRES2, CCL16, MMP9, SPON1, GDF15, PON3, COL1A1, PRTN3, CHIT1, SCGB3A2, CD93, MEPE, PLAUR, SELP, MMP3, HSPG2, ANPEP, CCL22, CD163
